Source: Rummagene, which extracts columns of genes from supplementary tables. Genes are given as human symbols even where the study used another organism, and not in the table's order.

Genes (10): COL1A1, COL1A2, COL3A1, COL4A1, COL4A2, COL5A1, COL5A2, COL6A3, POSTN, VEGFA
Column: main.nxml-Table_3-MCC

Genes (10): COL4A2, COL6A3, CTHRC1, MLANA, MLPH, STAB1, SULF1, TRPM1, TYRP1, VEGFA
Column: main.nxml-Table_3-DMNC

Genes (10): COL1A1, COL1A2, COL3A1, COL5A2, GRIN1, POSTN, SLC32A1, SOX10, THBS2, VEGFA
Column: main.nxml-Table_3-MNC

Genes (10): COL1A1, COL1A2, GRIN1, MITF, PMEL, POSTN, SLC32A1, SOX10, THBS2, VEGFA
Column: main.nxml-Table_3-Degree

Genes (10): COL1A1, COL1A2, COL3A1, COL5A1, COL5A2, POSTN, SOX10, THBS2, VCAN, VEGFA
Column: main.nxml-Table_3-EPC

Paper: PMC11409038
